Paper: PMC11271402
Source: Rummagene, which extracts columns of genes from supplementary tables. Genes are given as human symbols even where the study used another organism, and not in the table's order.

Column: 432_2024_Article_5888.nxml-Table_2-Unnamed_0
Genes (27): C4BPA C5 C8A C8B CD19 CD79A CD79B CEACAM1 CEACAM6 CRP DMBT1 DUSP4 IL11 IL1B IL1RN LBP LCN2 LTF OSM POU2AF1 PPARG PTGS2 SAA1 SLC11A1 SMPD3 TNFRSF11A TNFRSF13C
